Paper: PMC4777663
Source: Rummagene, which extracts columns of genes from supplementary tables. Genes are given as human symbols even where the study used another organism, and not in the table's order.

Column: SIM-35-1315-s001.docx-2-Supplementary_Table_2_Markers_chosen_in_at_least_40_of_models_with_260_random_shuffles_of_544_markers
Caption: of protein expression values were fairly constant across a wide spread of missing percentages (**Supplementary Figure 1**)  Supporting info item  Click here for additional data file
Genes (27): SERPINA10, MMRN2, MB, CNTN1, CRP, CD5L, PFN1, AMY1A, PPIA, BASP1, COL18A1, APOD, GAPDH, MCAM, HSP90B1, ANGPTL3, NCAM1, SELENBP1, IL1RAP, CDH13, GP5, SOD3, HSPA5, ALB, TF, YWHAZ, VNN1
